Source: Rummagene, which extracts columns of genes from supplementary tables. Genes are given as human symbols even where the study used another organism, and not in the table's order.

Genes (7): CCL2, CCL22, IL6, LTA, NCR3, TLR3, TLR4
Column: v1.xml-Table_1-Good_prognosis

Paper: PMC3867536
